Paper: PMC9132409
Gene lists read by software from the paper's tables and supplementary files (Rummagene). Names were converted to human gene symbols, whatever the organism studied; row order is not kept.

Column: KADI_11_2069311.nxml--Gene_symbol
Caption: NPY, KIF11, FOXM1, CXCR4, and RHO were identified as hub genes with degrees ≥7 (**Table 2**)  The names, full names and functional roles of 6 hub genesPVALBNPYKIF11FOXM1CXCR4RHO
Genes (6): KIF11, PVALB, NPY, RHO, FOXM1, CXCR4
